Paper: PMC9812305
Gene lists read by software from the paper's tables and supplementary files (Rummagene). Names were converted to human gene symbols, whatever the organism studied; row order is not kept.

Column: pone.0280112.s001.doc-0-Target
Caption: targets were obtained between curcumin potential targets and IS disease targets (Fig 2B and **S1 Table**)  The common targets of curcumin and IS.(DOC)  Click here for additional data file
Genes (20): ALOX5, IL1B, CASP3, SOD2, CRP, AGTR1, APP, IL6, TP53, SERPINE1, ALOX5AP, TNF, SELE, HIF1A, IL10, VEGFA, MMP9, SMAD3, SELP, TLR4

Column: pone.0280112.s001.doc-0-Target_1
Caption: targets were obtained between curcumin potential targets and IS disease targets (Fig 2B and **S1 Table**)  The common targets of curcumin and IS.(DOC)  Click here for additional data file
Genes (19): TGFB1, HMOX1, PPARG, SIRT1, IL1A, SMAD2, IL18, AKT1, CASP9, NOS2, NFE2L2, PTGS1, NKX2-5, MMP2, MAPK3, IL4, BACE1, PTGS2, POLG

Column: pone.0280112.s001.doc-0-Target_2
Caption: targets were obtained between curcumin potential targets and IS disease targets (Fig 2B and **S1 Table**)  The common targets of curcumin and IS.(DOC)  Click here for additional data file
Genes (20): IL2, NLRP3, SERPINA1, XBP1, BCL2, TREM2, IL17A, CX3CR1, CTNNB1, MAPK1, BRAF, IL13, HSPA5, CDKN2A, PARP1, CD34, TCF7L2, CD36, CCND1, AGER

Column: pone.0280112.s001.doc-0-Target_3
Caption: targets were obtained between curcumin potential targets and IS disease targets (Fig 2B and **S1 Table**)  The common targets of curcumin and IS.(DOC)  Click here for additional data file
Genes (20): ARG1, XIAP, ITGAM, CCR6, CCN2, CD68, AR, TERT, MTOR, IL9, CHAT, MYD88, HGF, DRD1, MMP8, STAT3, ADAM17, MAPK8, SST, ESR2

Column: pone.0280112.s001.doc-0-Target_4
Caption: targets were obtained between curcumin potential targets and IS disease targets (Fig 2B and **S1 Table**)  The common targets of curcumin and IS.(DOC)  Click here for additional data file
Genes (17): MYC, PRKN, MMP13, SQSTM1, EGR1, MAOA, CASP8, CDKN1A, PIK3CB, BAX, NFKB1, HSD11B1, ABCC1, EP300, NOX4, PTGES, AKR1B1
